Paper: PMC9618568 (part 4 of 47)
Source: Rummagene, which extracts columns of genes from supplementary tables. Genes are given as human symbols even where the study used another organism, and not in the table's order.

Column: 41467_2022_34255_MOESM9_ESM.xlsx-CNT_PC-gene
Caption: (Fig. 2b–d). The final snATAC-seq library contained a total of 128,008 peak regions among 50,98**6**  Supplementary Data 6
Genes (1676): ARHGEF3, SPAG9, MBP, FOSL2, RHCG, NT5DC3, KREMEN1, FOXN4, FHOD3, CYP24A1, HSD17B14, NFATC1, PPARG, SEMA6D, SYNJ2, DEFB1, VPS13D, RXRA, ANXA6, SSPN, PELI2, NXT2, ZC3HAV1, MYRF, KLHL25, MVK, LGALSL, SCGB1D2, ACOT1, PTPN6, GTF2H4, RALYL, BANP, GTF2I, MTHFD1L, CRTC1, ELF4, CKMT2, XBP1, IGF2R, H4C5, CLIP1, ACSL4, ANKRD54, CDKN2AIP, MRGPRF, KIAA1614, LOXL4, ARFRP1, CAMK2G, PFKP, PTPRF, DYNAP, PALD1, TIMM29, SUSD2, RAB15, GIPR, CPEB4, HDAC4, WARS1, RETREG3, BIK, TRAF2, EHD1, GIT2, ABO, CAV1, TRIM55, SHC3, FER1L6, PGAP1, GPRIN2, PPIL1, REC8, THRA, NFIC, AMOTL2, S100A16, TLR5, ADRA2C, MYH10, LLGL2, ZDHHC19, PLEKHG5, COPRS, ZFYVE28, BNC2, HLA-C, ADCY4, BAMBI, MIPOL1, CCN4, IL1R1, TTLL11, AXIN1, TANGO2, KCNIP3, TIAM1, TNFRSF19, MSC, TMEM107, GUK1, GALNT14, SH3GL1, SLC22A5, CYP4B1, GCAT, SERPINA5, IQGAP2, TMEM120A, CCNB1IP1, SLCO4C1, ISG20, BLNK, HK2, KIRREL1, FAM171A1, POLN, ABTB3, NLGN1, BDH1, CHD5, UST, BCL2L13, C6orf132, WWC1, LRRC10B, NR3C2, CYP27C1, MAP3K11, DGAT2, PRELID1, SMUG1, THSD7A, SMAD3, SPTBN5, RPP14, PDE8B, NDUFB11, AJAP1, STAT1, ANKLE2, ATP6V0E1, SSBP3, SAP25, SLC6A6, PSD4, NR0B2, KLF10, MFSD12, AFAP1, HSPB8, CMTM7, BARX2, MINK1, MAN1A1, CABLES1, NPDC1, FABP3, WNT5A, LEMD1, BDKRB2, ZFP36L1, TMEM94, CYP51A1, MTCH1, PLEKHA7, RPS6KA1, TFCP2L1, ZNF607, FOXO1, SALL3, EIF3K, EPAS1, CDC42BPB, MCTP2, ZNF684, MKLN1, ZNF70, ABTB2, LRRC23, TRPM8, C1orf167, MMP24, ARMC2, GTF2IRD1, NTAQ1, SNAP25, ANP32A, SEC23IP, RFX1, PLPP4, IGSF3, ANO7, BMPR1B, EBF4, STXBP1, IFT52, DAPP1, WDR25, SLC4A4, MED26, ZNF420, SLC7A1, ACADS, RAP1GAP, SGK2, HSPB7, TEAD1, DEFB115, IFITM1, TFPI2, MACROD1, ST3GAL1, PLAGL1, RAB25, TUBB6, CDH16, ADGRG1, ADAMTS16, PDLIM4, PRR14L, CCDC85C, CLN8, TFRC, CREB3L1, FN3K, RGS12, ZNF614, ITGB2, HOXB1, SFXN5, H2AC12, RHPN2, RNF168, TEDC2, PSMA6, TGM2, FBXO27, MINDY1, TINAGL1, AATF, ERFE, ZCCHC17, DNAAF9, MYEOV, DHRS12, SERPINA3, FAXC, PGPEP1, CDCP1, IRAK2, CYFIP2, STARD10, PPCDC, RASD1, KLF7, TNS3, PALM, GABRA2, VMP1, AIMP2, NOX3, RPAP2, CCNO, TP53I11, CALML3, LHPP, PKD1, RORC, TRIM47, TMBIM1, PIP5KL1, YIF1B, TTC13, IL4R, ZNF471, ZNF454, FLOT2, STARD8, TNIK, CWH43, STOX2, CHST11, CSNK2A1, ERCC1, BSND, GADD45B, FOXA1, OSMR, CBR3, TAPT1, RAVER2, MYEF2, IRF2BPL, TRRAP, C9orf57, GNG7, LAMB1, LONRF3, GPIHBP1, GALNT12, RETREG1, TMC1, ATP8B3, MALL, ACTG1, IL1RN, FXN, UBXN10, SIX4, STOML1, PROM1, SOX12, IL40, ARPC1B, IL2RA, SH3GL2, DHRS4L2, MGLL, FREM2, TRMT44, INHBB, NDOR1, ZNF200, SIRPB2, RAD51B, SBNO2, ZNF98, GPBAR1, ZNF567, GGA2, RHOBTB3, DUSP22, SYNM, GRK2, UBC, TAF11, INSR, SYNPO, TSPAN7, WNT4, PACSIN2, ADAP1, ZNF438, PRSS22, SNRNP70, ACOT11, PRCD, PRR5L, TXNIP, ERGIC1, ATP1A1, BOK, AQP2, EMP1, ENTPD8, RHOBTB2, IGDCC4, TYK2, MRTFB, COBLL1, CERKL, PRKG1, ZSCAN20, NTN3, SLC7A5, GGN, SIRPA, RGS7BP, FAM53B, ASRGL1, TLE3, PRSS23, FOXRED2, CAPN5, ZFAND3, PSMC4, ARID3A, RRAGD, HP1BP3, TBC1D22A, WNK4, ADPRHL1, SGTA, KDM7A, KCNIP1, ACTB, FAM219B, MYO5A, ACSM1, PIGU, NID2, TGFB2, UQCRHL, FLNB, EYA3, SPATS2L, TMEM200B, SYS1, ZNF385A, PDLIM2, TMEM213, STK24, CFAP65, PDGFB, KIF26A, GAS6, H2BC11, CHGB, ZNF518B, ZMIZ1, PHB1, LGALS3, FOLR3, PIM3, CERK, DOT1L, AQP7, ARL4D, ZNF296, SMTNL2, PXMP2, RPS6KA2, VTCN1, DTX4, SCNN1A, TCEAL3, TTLL9, RGS3, PALM3, PLA2G3, STAP2, PEX14, VWA1, FAIM2, DERL1, GARIN5A, ADM, NUPR2, AOPEP, EMB, CATSPERZ, TP53INP2, STAC, EXOC3L4, ZFP36L2, TXNRD3, DMC1, MCCC1, USP51, RNF212B, TTC7B, AQP5, HEY1, CELSR1, ESYT2, KCTD5, NCKAP5, DDX10, NTNG2, ASPNAT, LAMC2, TK1, MYOF, ZNF841, KCNMA1, MYH9, RNF216, OPLAH, CSGALNACT1, DNASE1, MAP4K3, CLDN8, SPMIP3, CTSB, ELAVL1, ITPR1, SHROOM3, ELL, OLIG1, ZNF641, SDC1, ABHD17A, OCA2, HEMK1, ABCA1, WDSUB1, STAC2, ADCY5, NDRG4, LEP, HSPA1A, TINCR, NFYC, LRP3, CDC20, HYAL2, TIFA, OGDHL, ZBTB7A, GPAT3, KANK1, TSC22D1, RIPOR1, SLC16A5, A4GALT, ALDH1L1, RASGRF2, SLC44A4, TP53AIP1, KRT80, DYNC2I1, HM13, PCBP3, TIMP2, ZNF439, PRDM2, NUDC, CNTN3, ANKFY1, TFEB, ARMC7, HS1BP3, PAPOLA, PLEC, ZNF585A, MST1R, VWF, RNF125, SPN, RASSF10, ZFAT, ABCC4, ERBB4, NHSL3, PTK6, CELF5, NPR3, ILRUN, TRMT61A, ANKRD33B, MACF1, KLK15, FAM222A, DLG5, REEP2, AHDC1, GCNT4, ZNF782, ITGB1, VEGFA, HSPG2, ASPHD1, LMX1B, ATP6V1H, PAPLN, ATP4B, ANXA8L1, NCLN, FAT4, LIN7B, LAMB3, MMP2, WDR1, SAT1, PAK5, CORO2B, MYO18A, LCP1, DYNC1H1, MYL4, ARID1A, AMIGO2, KLF11, TRAF5, NAA60, CCDC148, PROS1, TACC3, CTIF, NIBAN2, PARN, ZBTB47, THSD4, BIRC3, DGCR8, FNIP2, ARRDC2, NFKBIZ, ZNF778, SLC48A1, MRO, MPG, LBH, COL4A1, FRMD5, TMEM220, CECR2, RUSF1, ANKRD28, CRNN, NASP, ZNF395, DACH1, CSRNP2, TMPRSS2, TALDO1, PLA2G4F, TTC7A, CPT1A, MAFA, WNT5B, ZNF846, MRPS18A, PLAAT2, FGF18, RBM47, NCCRP1, ITM2B, CTNS, BAHCC1, CHLSN, IFIT2, PPARD, ZNF775, TWSG1, BFSP2, MTSS1, IQGAP1, KRT86, CADM2, TBC1D4, ATP6V1B1, HDDC2, MECOM, RBM11, EGR1, ALPL, ADIPOR1, TSPAN18, MAST4, SCN7A, ARHGEF19, ZNF549, ERVMER34-1, CCND2, SLC34A1, SNX29, GPR158, TNS4, ARHGAP31, MYO1E, FJX1, PECR, DAP, NAXE, CROCC, ZFYVE16, PEMT, RFWD3, ECHDC2, CFAP144, CNTFR, TSR1, FAM151B, TTYH3, ADAM12, SOX9, VCAN, CLDN24, C2CD4D, TEX2, ZDHHC11, PPP1R18, FAM163A, BTBD6, TJP3, SLC9D1, QSOX1, PCBD1, CAPN12, CDC42EP1, ZNF227, RECQL5, TLN2, ZNF280D, MYCBPAP, ETS1, ESPN, NUAK2, GPR146, ZFAND4, PRR35, SLC22A23, SLC29A2, TH, TRPV4, SHANK2, LUZP1, KIAA1217, GPSM1, RASGEF1C, ZNF140, FOS, ACBD3, TMEM45B, TRAPPC9, RNF144A, IL7, MCFD2, IFI30, FADS2, TBC1D7, GPRC5A, AGPAT3, PAK2, CA11, DCDC2, ZNF75A, ENKUR, CPEB3, PDZK1IP1, CATSPERG, IFFO2, PIDD1, ZPLD1, RDH10, LIMA1, ELL3, CEP85, PHC2, RUNX1, AHNAK2, STING1, CWC25, ASAP2, MCCD1, OPTC, LAD1, SLC12A3, L1CAM, PLB1, DIRAS2, ADGRG6, BCAR3, KCNQ1, GFI1B, KIF13B, HLF, CMTM4, PIP5K1B, RNF223, RIPOR3, CRB2, PHLDA2, STAT5A, GIPC1, C2CD3, GPR148, AKAP13, KRT8, STARD13, SNX15, NNT, PAK1, SP6, CSNK1A1, TSPAN9, CCDC88B, PPP1R27, CACNA1D, PRPSAP1, CHD2, EEIG1, POR, GALNT2, ZNF90, ST6GALNAC4, SLC30A4, RFESD, FAM20A, ATP8B1, TBC1D14, LIN7A, DOK1, PCDH1, NAIF1, H2BC26, SOCS3, ZNF527, EZR, SHB, B3GNT2, EMX1, MEN1, PTCD3, KCNJ15, TRIM71, ARHGEF5, ITPKB, ZNF473, PFKFB3, STUM, ID3, CDR2L, EPB41L3, RAPH1, NDUFA12, FAM90A26, STK33, OTOR, PRDM11, ZNF570, CLMN, FSCN1, CCDC134, CATIP, CNDP1, PARP4, ACSS1, MAML3, PCDH9, NTN4, LDLR, MPDZ, RSPH1, FAM20C, JMJD1C, GMEB1, BIN1, CHRDL2, TPPP, CARMIL3, BCAS4, CCDC97, PLEKHN1, RAPGEF3, KDM2B, CREM, RHOV, SLC39A3, ICAM1, ZFPM1, TMEM178B, COX5A, ACOX2, VIM, CSNK1G1, SQLE, SIPA1L3, GNA13, MLLT1, PSMG4, TMEM238L, SOCS2, LMNA, KATNIP, HPD, SYT13, STK38, ZNF225, PITPNM3, EEFSEC, UBE2J2, LDLRAP1, HMGCR, MAGEF1, SDC3, ELF3, BAIAP2, SERBP1, TSKU, ALDH8A1, BCL2L1, NEK6, MICAL1, PDP2, LDHA, PRAG1, FXYD4, ANAPC1, PTGER3, ZNF615, TOLLIP, CELSR2, DR1, TCEA3, WSB1, VEGFC, ZNF677, CDK5RAP3, LRRN2, TRAK1, BSN, ST8SIA5, SECTM1, WDFY2, CHRM3, CUX1, RBX1, TMEM170B, NDST3, METTL5, PLCH2, FAM131C, TJP1, ALOX5, CYB561, CRYAA, IFT54, NFIB, VXN, SYK, CXXC5, MED15, HACD3, KCNJ12, ZNF571, CFAP410, TCF7L2, RAB11FIP5, FRRS1, ZNF432, SH3BP4, EYA2, KRT15, BCL3, PAX8, KALRN, FAAP20, CROCC2, GPX1, CORO2A, CSMD2, OGDH, YEATS4, FXYD6-FXYD2, AP1B1, METTL16, ALDH1A2, NOS1AP, VLDLR, CBX7, NUDT9, SRBD1, PRR5, TMEM150C, PANK1, OSBP2, C5orf15, SH3BGR, MYO10, PRICKLE1, P2RY2, ENHO, HIPK2, SDC4, PKM, TNK1, STOX1, ZNF695, CYBA, ZNF543, NOC4L, PLPP3, MGAT4C, FRMPD2, UNC119B, SLC39A14, CLK3, VSIR, SNX10, PRDM16, DDIT4, GRHL2, CLEC16A, CNKSR1, CTBP2, NAP1L1, MGAT1, PTP4A3, STPG2, KCNJ1, LMTK3, HIF3A, SGSM1, NETO2, HOXD3, WNT7B, VWA5B1, HS6ST1, SLC38A11, ASAP3, FAM107A, MPZL2, GRHPR, ATP11A, CACNA2D1, SULT1C3, DNMT3A, CA12, SLC29A3, TDRD5, OARD1, IRGQ, FSTL4, KIFC1, NUP210, ZNF613, ADGRE5, SKI, IP6K3, UXS1, MLPH, PLCG2, ZNF230, SHCBP1, FBLIM1, SEPTIN6, COL4A2, ZNF878, TAF1B, IZUMO2, EIF3B, ZNF433, ERLN, UPP2, DNM2, ILF3, RXFP2, SEC61B, TEX14, SLCO2A1, LY75-CD302, KIF16B, IL12RB1, EPHB4, EPHA2, FOXQ1, PTP4A2, MDK, PIEZO1, ITGB5, BACE2, HDAC7, SLC47A1, FHL2, ITPK1, SRM, NRCAM, PTPRJ, FNDC9, BABAM2, DNAH5, TBCD, PLCL1, TSC22D3, KCNJ10, TNIP1, SEMA7A, CCDC8, CARD9, BEX5, FSCN2, AARSD1, GAPDH, ST6GALNAC6, ROPN1, RNF157, MOAP1, SHISA5, ANO10, LCN2, SERPINA1, SDHAF1, ST3GAL4, SPINK4, TFAP2C, SKAP1, GTPBP1, CALB1, CCS, UNC5B, JUP, SYN3, FBLN5, TSPAN15, FAM229A, UBR3, P2RY6, NF1, SGSM3, LDLRAD4, CFB, TBC1D24, TK2, TRIM24, TMEM42, NUCB2, SUFU, CACNA2D2, CDC50B, LAMA5, TUBA8, CAMK2N1, PSD2, CLDN4, HCST, SCAMP4, HRH1, IMPDH1, SYBU, PRKAG2, MYO1B, GGA1, SPEG, COL18A1, OLR1, MOV10L1, IFNE, NHSL2, GPRC5C, LIG4, ITGA6, RRP1B, PANK2, ATP6V0A1, GAS1, HK1, DNAJC17, WNT3A, SNU13, PRKAA2, SLC9A2, CD68, PLA2G4E, DDR1, PLCXD2, SDK1, EGFR, PGAP6, TACC2, FBXO45, ALDH4A1, SLC25A29, ARHGAP22, PLXNA4, ARID5A, ACSL1, C10orf67, EYA4, PPARGC1A, COG7, KLHDC7B, SLC35B1, ANKRD11, MITF, TPST1, SAMD4A, ZBTB7C, EPN3, OXR1, TNFAIP2, BCL9, ZNF577, EPPK1, HCRTR1, CFAP57, TSPAN4, ABL1, CMIP, KCTD8, GPC1, HPGD, HERC5, NKAIN4, TSEN54, AGFG2, ZNF557, C2orf81, RCOR2, SACK1B, CCL20, JMJD6, HMGA2, TMEM201, RASGRP2, ZNF692, PNPLA6, SNTA1, PIK3CD, MYC, SPAAR, TMPRSS4, EPB41L1, KCNK17, SREBF2, RSPH9, DNAH8, FBRSL1, SYT7, FNDC11, ANGPT1, EPB41, FRMD3, KL, SEMA4B, LRRK1, ARTN, LRFN3, SLC9A1, SCO2, SYMPK, EVA1A, TRIM67, MSI2, PLGLB1, ZNF766, ANXA2R, RPAIN, PDK2, AVPR1A, ATP8B2, SREBF1, BCAN, PLPP2, DNAJC11, SH3PXD2B, TCEANC2, PRDX2, GPR20, FARP1, C19orf53, TICRR, TMEM219, ADAM19, SLC45A4, PAK4, RARRES2, DMPK, GABRB1, PLLP, TPCN1, FILIP1L, ASCL2, C14orf132, UBTD1, TMEM72, NR4A1, UNC13D, CAMTA1, SLC16A10, FAM193A, COXFA4L3, SYTL3, MAP3K3, LIPA, SCNN1G, IQSEC1, IRF1, BCL6B, CDKN1A, TMEM52B, JUND, DTD1, DTX1, ECE1, GLCE, BSG, CHST15, GABRB3, SERINC2, CGNL1, NDRG1, THY1, EFHD1, GAB1, SLC43A1, ALDH3B1, STK40, NKAIN1, RAP1GAP2, NCK2, AKNA, BTG2, NCOR2, ABRACL, LCN10, ARRB1, RASL11B, ERN1, TRPM4, ADRB1, ZNF136, FMN1, TBC1D9, SORT1, BSPRY, MMP13, SERGEF, TNS1, HSD11B2, MTMR11, MYCL, ID2, KAZN, LIMD2, PVALB, LRRFIP1, TMC8, XKR5, DUSP8, CACNA2D3, PRKCH, IQCK, HES1, ZNF232, PTPN18, SFN, C2CD2, PARP1, ATP6V0D1, CAPN2, INPP5J, PMEPA1, YY1, MAFF, TMEM91, TRIM29, CACHD1, PGAP4, DAB2IP, GSR, BCR, CLPB, RBPMS, PRKCE, SLC43A2, ARSI, CTNND1, LBR, RPL11, TRMU, MFSD2A, SLC25A25, PPFIA3, WASF2, RTEL1, ACOX3, TCERG1L, PLEKHM2, PRMT2IP, PCCA, EXD3, ADAMTS17, TRMT61B, ARID1B, CYBRD1, NAAA, ADAMTSL4, MAMLD1, PRKN, MAP2K2, CANT1, LINGO2, AMPD3, ZNF391, DHCR7, SPATS2, SLC25A4, CCNL1, RASA3, NDUFV1, ZFP69B, MAD1L1, PANX1, CNP, SULT1C2, CHD9, RASSF9, VAV2, IFNLR1, LARGE1, FAM86B2, PFDN1, KBTBD12, DTNB, CDC25C, IPCEF1, DPM2, CIITA, TPBG, TLK1, GPR157, SHQ1, SORBS2, OLFM4, CDT1, CYSTM1, CTTNBP2NL, SLC6A12, CXCL2, ARL4C, IFNAR2, SLC1A7, DOCK10, LIF, PARP8, DSE, NAV2, FMO4, ATAD3B, VAX2, MISP3, RASGEF1A, MAL, RMI2, GJB2, ZNF254, ZC3H12A, SPTBN2, SLC19A2, GNAO1, IFITM3, RFX2, SH3BP2, CA10, MEI4, SH3RF1, NR3C1, CYP8B1, NCR3LG1, CYSLTR2, LRMDA, HPCAL4, GRAMD4, PROZ, ZNF790, NDRG2, TPM1, PCDHGC3, SLC16A7, MGRN1, RBFOX2, AGAP3, MDGA1, SORCS2, ZBED3, MORN3, LHX1, SPON2, CREB5, EGFL7, SELENOW, ERCC6, ARHGEF10L, TERF2, KCNK3, IDH2, WSCD1, DAGLA, ABHD17C, SCPEP1, SPATA12, B4GALNT3, DOK4, SHH, HPCAL1, GDF15, NECTIN4, TNFRSF1A, HAGHL, BAG5, SH3TC1, RALGDS, UNC93B1, ATG4D, WNT9A, EDDM3A, LIFR, APLF, IQSEC3, STARD9, LYN, AFF1, PMP22, PPP1R14C, ASTN2, TMEM51, ZNF710, GABRP, NOL4L, SCNN1B, BLOC1S4, IL15RA, CMTM8, SIL1, TLNRD1, NELFA, SGPP1, APLP2, EML1, DRC4, SPIDR, SPTB, ZBTB8B, GSDMD, WWOX, ZFP28, RSL1D1, SSBP4, ZNF100, CCDC32, CCDC178, ZNF226, KSR1, BRF1, SMNDC1, MED24, MAPK4, LITAF, ADGRL1, KRT7, DLEC1, BMP1, STIP1, KCNJ11, SVIL, LIMS1, RAI1, UNC5CL, SYT17, BAG3, NFE2L2, TTLL6, GET4, POU2AF3, DCPS, RHBG, CCDC83, CLCNKB, NOTCH3, CAMLG, NAPA, GATA2, CHORDC1, SLC12A7, CRTAC1, PAQR5, KLF13, C15orf61, SLC7A8, CERS4, VAC14, PLEKHG3, MZB1, OTUB1, SLCO3A1, L3MBTL2, CIT, ZNF260, AMN, SERTAD4, NTMT1, PPM1L, WAPL, VIPAS39, OSBPL9, IL4I1, CPA5, BIN3, MAN1C1, MTURN, EVC, SLC75A1, ZNF718, ACHE, UBA5, UBE2G1, SLC38A1, SLC3A1, SLC22A2, CCNI2, DHRS11, CAP2, TMEM38B, NT5M, NOVA1, DDIT4L, ZNF135, NIFK, EGR3, GPR132, MICALL2, DENND3, MAML2, SLF2, SSR1, NEDD4L, CTSZ, KCND3, FANCE, LPIN1, SERTAD1, SLC45A3, B3GALT4, TRPM3, EPB41L4B, LGMN, SERPINB1, SAMD11, FRMD8, ABCA4, GSE1, SLC28A1, TUBB3, MSANTD1, CACNB4, SETBP1, ODAD3, UNC13B, FOXO6, PDE4D, EML6, ZW10, CCDC12, AGRN, TNFRSF10B, ZNF554, ZYG11B, ATP1B3, DMRTA2, CUEDC1, JAK1, C12orf75, INF2, GCGR, SCP2, RPRD1B, AGBL4, RAB5C, RPS6KA6, AP2A2, EPHB2, GSN, DOK7, BUB1B-PAK6, CASZ1, WNT10A, LIPC, NFIX, SNX19, SUCLG1, CASP8, PRR15, ITGB3, DUSP1, GOLM1, TUBA1C, GCHFR, WNT2B, MAP3K12, NANOS3, DSG2, MCOLN3, LRRN4, ZNF649, TRIM2, MBOAT1, FGFR2, LAMB2, ABR, PLAUR, CD37

Column: 41467_2022_34255_MOESM9_ESM.xlsx-IC-gene
Caption: (Fig. 2b–d). The final snATAC-seq library contained a total of 128,008 peak regions among 50,98**6**  Supplementary Data 6
Genes (1765): PIP5K1A, ACOT11, KIAA1958, EHBP1L1, SCCPDH, SEC23IP, SORT1, DEFB1, FAM110C, RPTOR, HCN2, WBP1L, CHD2, WDR45B, KLHL23, GCLM, UBA7, NAV1, OLIG1, DHX40, NHSL1, TRNAU1AP, TRIM16, CYP3A7-CYP3A51P, GARNL3, SPAG9, ZBTB16, SALL1, AREL1, NR6A1, GTF2F2, ZNF618, RUMY1, ZEB1, B3GNT2, SLC4A3, DEPTOR, CSNK1G2, SOX13, CALU, XRN1, TNFRSF1A, LRMDA, LTBP4, ETS1, SLC2A11, TOR4A, ATP6V1B1, ZNF624, SECISBP2, EPC1, SLC29A4, ELL, ZCCHC17, FTH1, LRRFIP1, ARRDC2, RALGPS2, SGK2, GSE1, ZNF394, TMEM229B, MTURN, CD180, PPFIBP2, FCAMR, ZNF774, TMEM265, TACSTD2, PPL, CDH16, NAPA, ARHGAP17, PFKP, PTGFR, GIT2, RSPH9, SLC45A1, CTIF, ABCA3, FBXO34, SMUG1, SLC2A1, PAK4, KIAA0930, PDE7B, GMPR, YY1, GPATCH2L, DNASE2, IL15, RAB27B, ZNF460, FMNL3, ZNF454, PDCD7, CNBD2, RELA, DALRD3, C2orf69, FLNB, SH2D5, BCAS4, DAP, ADAMTS16, ABCD3, ANTKMT, FAXDC2, DLG5, FAM86B1, CTTNBP2, FAM168A, SLC38A11, ATP2B2, KLF13, PACSIN2, NRIP1, FAM184A, RANBP3L, PTCHD4, KAZN, NCOR2, TTI2, PCDH7, AOPEP, RFK, VDR, ZNF385C, ZNF395, FOXP1, ZNF493, PLGLB1, CHRDL2, ZFPM2, SLC2A12, ITPR3, TINAG, SLC43A1, TMEM94, BOP1, MBOAT1, PKD2L2, TMEM254, SHROOM3, BDKRB2, ADGRA3, PXN, LONRF3, CNKSR3, TOMM34, TNFRSF10A, ACBD3, SPSB4, MAD1L1, PDZRN3, MBD6, SCO2, BIK, INPP5A, PSORS1C1, DPF3, ZNF852, DDIT4L, SMC1A, CYP27C1, PHF21B, SLCO3A1, NR0B2, SERPINB1, HDIP1, TNFSF4, ZXDB, EIF2D, CCDC97, CYTIP, KCNAB1, RCC1, RIN2, CLEC16A, LGALS3, VPS13D, ISOC1, TXN2, C6orf132, UGT8, TXNRD3, TMEM234, GPHN, SLC12A3, ESPN, TUBB3, ZNF721, AKAP7, CHAC1, BLTP1, HOXD11, SNX21, ITPK1, CFAP263, YPEL2, NCK1, TMEM184B, AP1S3, ARHGEF10L, MYOF, CTDSPL, BNC2, CELF2, SPTB, CAPZB, KMT5B, PTPRJ, CDR2L, MAPRE3, LRP5, CSTA, PDP2, CDK10, MCM4, LHX1, PSIP1, CDC25B, TRIM2, TUB, FOXN3, ACP6, MITF, KIF13A, CHRNA9, CYP7B1, CHST15, SETDB2, HMGXB4, FGFR1OP2, LSM6, ST8SIA5, MOB3A, ZNF439, ZCCHC4, IVD, RALGDS, OBSCN, MTFR1, AKAP17A, ARSJ, LGALS1, ENTPD8, FYCO1, TCF7L2, DSTYK, CDK14, SPHK2, ELP3, RNF113B, GNAO1, BICDL1, NARF, SOCS3, COQ10A, TMEM101, ROCK1, PLEK2, ZNF33B, SASH1, RNPEPL1, LENG8, CTU1, NETO2, SLC30A5, SAP30BP, E2F7, PRR36, LTBP2, MAST4, DOP1B, P2RX4, BBS7, C16orf95, KREMEN1, ADGRF1, SORL1, PLLP, MYSM1, SPX, EDN1, HNMT, TIMP2, CTDSPL2, SUN1, RPL3, ADH7, SPRY4, SPNS1, HOXD10, LSM4, ABCB10, CD9, PLAGL1, MOCS1, GPC6, MCC, HSD17B14, AMPD3, ZNF354B, DUSP8, SEC14L1, ECE1, ZNF518B, ZFAND3, SPIDR, CELF5, RIC8B, ZNF641, FGD4, NAP1L4, MYL4, CLASP2, PLA2G1B, EEF1AKMT1, ZNF571, C2CD3, CGNL1, RAPGEF2, SLC45A4, SLC35B4, ADAMTSL3, B4GALNT4, ARSG, GCNT1, LIPA, MICU3, HIVEP2, DPYD, QTMAN, MAP3K13, EMC2, CILK1, CCDC200, KCNN3, PROS1, SDC1, DACH1, NBL1, ARL8B, VAV2, OVOL2, CELSR2, PTP4A2, EHF, H2AC12, ZBTB47, TSGA13, ETF1, NCDN, RNF38, SNED1, COL16A1, GPSM1, NANP, IQCK, PRELID1, PRSS22, ETS2, SLC16A10, MAGI1, CWH43, CCDC88A, SLC67A1, TOP6BL, PYGB, FAM161A, GPT2, DEAF1, ACTR3B, TINAGL1, PRR5, ITGB6, ANP32A, HES4, PLCXD2, NOXA1, METRN, ANKRD50, NNMT, FBXL14, EGFR, SIX1, ZSCAN21, RAB11A, NALF2, TCF3, GSAP, SEMA6C, TSPAN9, MRPL27, LSM5, NANOS3, NAGS, MICAL3, GDPD2, ARK2C, ME2, RAB26, SMAD6, DNM1, MNT, SLC37A1, SH3RF1, FREM1, SMAGP, CNIH4, BICC1, SESN1, FOXO6, ATP6V0D1, PCLO, FBXO30, MKX, COBL, NME6, SBNO1, RBBP8, SATB1, PPP1R27, CAPN13, SLC22A23, LNPEP, CYB5A, FARP1, CNTLN, PACS1, HMGCS2, TIMELESS, BAIAP2, TBL1XR1, PKIB, FAM107B, MATN1, C9orf50, RBM15B, PSMG3, ANKRD33B, AHNAK, VLDLR, SUSD1, NSMCE4A, NDUFA5, IRAG1, PAIP2, CCRL2, TRIM27, SLC44A3, ADCY4, CRH, AXIN1, RAD50, ZNF786, HECA, FNDC11, TNS4, RPE65, BOD1L1, PROX2, VWF, DEFB115, SSB, ZNF682, ARMH4, CMTM4, AMFR, ALS2CL, PIP4P1, KLHL42, B4GALT6, GPATCH11, ARHGAP45, FBXO8, SLC12A7, MAP4K3, CLK2, TECR, STX17, ADGRE5, DYRK1A, CHORDC1, NDRG1, ZBTB33, PNPLA6, KLF3, EPS8L2, CARS1, EBF2, DENND2B, RECQL4, TMEM126B, HEMK2, CUEDC1, AMN, TRMT9B, LFNG, CUL2, DOCK10, TMEM223, SGK3, MARK1, NAT9, ABHD2, CIT, SVIL, SETMAR, SGSM1, CYRIB, PRKACB, INSR, NEMP2, OCLN, PEMT, FAM220A, CORO2B, CDC5L, LMNA, TRNP1, ITPKB, ENPP6, WWC1, METTL16, EFHC1, ANKRD46, TOGARAM1, SLC19A1, ERGIC1, C2orf72, COPS2, TIMP3, GRAMD1C, MTMR12, STUM, PRXL2A, NIPAL3, C1QTNF5, H2AC15, EPHX3, ZSCAN18, ITGB5, TMC1, SORBS1, CDA, SPTLC2, ALDH1A1, KIAA0825, PRSS36, TMEM116, BCL3, FBXO38, APC, STMN3, MYO5A, PPP2R1B, PKN1, EZR, SRI, PLAGL2, TNS1, KCNJ10, LYRM2, SYT10, ATP6V1H, LEMD1, TALDO1, PLB1, RTN4, PLPP3, ITGB8, HOXA11, GRAMD1B, ERICH1, PIM1, PRDM16, ZBTB40, APH1B, MAPKAP1, MR1, ITGAE, IGF1R, EYA3, ZMAT1, STIM1, PLAUR, KCNQ1, NPNT, SPMIP3, ADGRL2, SACK1F, RTEL1, PTBP2, SLC6A12, MGAT1, EGLN1, FAAP20, CLDN8, C1RL, LAMB4, WWP2, TSEN2, CDK20, FYB2, PRKN, TMPRSS2, EFHD1, PLA2G4F, SLC51B, TMEM14A, EPPK1, DCBLD1, SNX27, CYREN, RNF223, CCT3, DOCK1, ZFHX3, SACK1G, CPT1A, PLEKHA6, BCL7C, PFKFB3, LGALS8, ZDHHC1, PDK4, H2BC11, ESRRG, SORBS3, TRIM62, FAM13C, LIMCH1, NELL1, NODAL, TACC2, CLUH, RFESD, BLMH, PARVB, BSN, ZNRF2, ADCK2, COL22A1, ATP9B, IRAK2, VAX2, TNFRSF21, ERP27, CFAP299, GET1, REEP4, METTL5, SPR, C11orf71, ZNF607, EMB, VAC14, NDUFA7, ANKRD9, RLIG1, TRAM2, DMRT2, ANXA3, KIF3B, DTNBP1, FKBP8, MAN2A2, FHIT, STPG2, FSTL4, IL17RA, MORC4, SPC24, IGFBP7, DNAJB4, LPIN1, EPB41L2, PRKCZ, TBC1D14, EPB41L1, SYPL2, LRRC2, ADRB2, LRRC61, RMI2, ARID5A, MINDY1, DDIT4, GPRIN2, SH3BP2, TEDDM1, MRPS25, CAV2, KLF9, MICAL1, PTK6, ANGPT1, SLC16A9, HDAC4, RNASE7, MFSD6, TRRAP, ERBB4, RCAN1, ZNF775, MTOR, FES, CPEB3, CAPN1, SPARCL1, GPSM3, CAMTA1, TTLL8, SLC26A11, PKM, CYBA, TPPP, PALLD, MAN2A1, NSA2, RPH3AL, ALDH3B1, FBXL16, SUMF1, FNBP1, CKS2, CCBE1, ZNF821, PKDCC, SPRY2, CRYAB, CACNB2, CAMK1D, PHB1, TEAD4, LIF, NEURL1B, MRPL39, FAM13A, MAL, ZWINT, ATP1A1, CDC73, INPP5J, INIP, IP6K3, HILPDA, COL28A1, UBE2QL1, BCL9, FBXL20, SH3GL2, ZMYND12, NOL4, NEXN, PJA2, TMEM177, EVA1A, SPRED2, ADI1, ZFAND5, ZFYVE26, SQSTM1, DIP2C, BCL7A, NOS1AP, GYG1, RNF150, FAM151B, PRKCD, MFSD8, RBM12B, TNFSF8, NEDD4L, TBC1D4, TBCD, SIDT1, HIVEP3, ZNF526, SNAP25, WNT3A, UBR3, EIF4E3, LIMS1, EGR3, EEFSEC, EEIG1, ARHGAP24, CRYL1, UPP2, VAV3, IRS2, WIPF2, CARMIL3, TBC1D2, MGLL, PDE4D, SPTLC3, RBPMS, INO80D, PLCL1, ATP2A3, FBF1, EPN2, STX18, CRNN, SDCBP2, GRID2IP, CECR2, XKR6, LRP12, MAGI2, PHLDA3, MTSS1, PPP1R3C, CMBL, TNIP1, POGK, PARP1, CPSF1, WDR36, TLCD4-RWDD3, GPN1, VMP1, GAB2, GIPR, SMAD3, KCNMA1, DYNC2H1, CTBP2, AFAP1L2, ATXN7L1, TP53RK, MPRIP, CPEB4, GJD2, RFXAP, MRPS9, SPATA13, NELFA, TSC22D2, NAV2, NUCLEOLIN, SLC22A5, CRYAA, GOLM1, ZNF596, DOCK5, PCK1, IFRD1, PAPPA2, RBM3, RNLS, CASZ1, ARHGAP42, GNL3L, LYSMD2, TLR5, RABL6, SRRT, SERTAD4, TSPAN8, TMEM38B, SMAP1, ST14, PLCB4, LSM2, ISG20, ZBTB38, SHF, ZNF391, TMEM156, PDHA1, DRC4, PDP1, AGAP3, YTHDF1, PRR5L, MARCHF10, PLEKHG6, OPTN, RAI1, LRCH1, PLAAT4, ATP7B, NLRC5, NPHP4, TENM3, PRKX, ALAS1, PARN, CALML3, STARD8, TSC22D3, UNC5CL, RAD51B, ACVR2A, COPRS, TFAP2A, CCNJL, VWA1, HNF1B, SOCS5, CSTB, ATXN7L2, ZDHHC11B, CCDC24, WDR72, GDF15, TFCP2L1, FAXC, PHLDA2, VWA5B1, UBE2S, MACF1, SYN3, FRMD3, MAP6, ABR, ARID1B, SPCS3, IQSEC1, SMG7, ATP8A2, POLE3, MYO5C, PDE8A, PALM, SYNM, ZBTB46, PDLIM4, DGKQ, TRAPPC2L, ALOX5, KLHL29, NDUFC2-KCTD14, ERCC2, CPNE2, CRTC3, ARL15, SLC25A29, SCRN3, TYK2, C6orf136, SLC49A3, FOLR3, B4GALT1, PAX2, TK2, HUNK, GEMIN5, ARID3B, SERPINF2, PLD6, ARHGEF3, GALNT16, PTGER3, GAK, ASB16, SLC16A11, CCNO, ZDHHC23, ABCC4, MDN1, ELF3, KIAA1614, C1orf167, SLFN5, PCCA, GAS7, AK5, ANXA2, TMEM72, UBE3D, ARPC1B, NT5C, CKAP4, NOVA1, PIP5KL1, CCNI2, PGBD5, SCAMP4, ZNF699, AMMECR1, GALNT17, SYBU, ZNF217, CSTF2T, KIAA1549, ZFAT, SLC38A10, CA8, HRAS, PLEC, WSB1, CLASP1, HCN3, MCFD2, ZBTB7B, NTHL1, TSPO, ATG16L1, ZNF417, CHLSN, THRAP3, GK, RER1, TBL1X, PRKAG2, LRPPRC, G0S2, TGFBR3, PEX13, ANXA4, TSLIG3B, ADGRA1, MACC1, SLC10A7, CCNY, PTMA, MTRF1, RAB11FIP4, MDK, ARID5B, TMEM53, C19orf81, APOE, H2BC18, PCGF3, GGACT, TRIB2, FAM20C, TNS3, MEX3D, KCTD1, NRG2, SYT13, RREB1, ERV3-1, SH3TC1, SYT8, HDDC2, NAXE, SELENOP, LBR, ARID1A, CSRP1, C12orf75, JCAD, KRT80, POM121, RBAK, TRAF3IP2, TPD52L1, SEMA4C, PGAP3, SPTBN5, CMIP, MAB21L3, ANKRD44, CHIT1, RAB40B, ANK3, TMEM232, ABHD12, GPRIN3, GNA13, ZCCHC3, ASAP3, WARS1, HDAC2, MYO3B, PTCD3, DERA, CCDC85C, RAB31, CLDN3, JAK1, PPP1R8, CATIP, NTMT1, C10orf67, RNF115, NFYC, DPY19L2, ABCC5, GIPC2, ZNF514, SEMA4B, NHSL3, RAPGEF1, SEMA6A, B4GALNT3, GPAT3, GRAMD4, NGLY1, TRIOBP, NDUFA12, MEF2D, KRT7, KLF7, MSX1, GNG7, ZCCHC8, TSPAN12, B3GALT6, ZFP36L2, RWDD2A, RAB28, SYNE2, EFNA5, SHCBP1, KLF15, MAPK3, PRIM2, EPB41L4B, GATA2, NFIB, MTMR14, STX7, CHST12, NRDE2, ZMAT2, HOXD9, TMEM171, ASPNAT, TGDS, BHLHE40, GTF2IRD1, AVP, RAB3C, LRRC14B, RINL, SH2B3, ABCC1, IGF2R, MICB, HSPA1A, TIAM1, FAM149A, CCDC3, HLTF, C1orf116, CAPN12, TBPL2, CPOX, RALGPS1, ALDH1L1, SLC8B1, SEPTIN11, MRPL37, PRAG1, SHANK2, ABLIM1, DOK7, NADK, ACOT4, SCPEP1, CLDN4, SLC9A2, MICU1, IFNGR2, DAB2IP, NEIL2, PPM1L, RHBDF2, PTPN6, NR3C2, GLIS3, ARL2BP, MYO10, BMP4, COQ8A, FOXO1, SLC16A12, KIFC3, CPA5, SRARP, CCDC12, VGLL4, GRTP1, MRPS18A, SULT1C2, MYEOV, IMPA2, NRP2, VPS37C, TADA3, CAMK2D, BAG5, ZNF704, TSEN15, PHLDB2, RNF215, SYS1, NEURL3, AP2A2, CKMT2, ORC3, ST6GALNAC4, RBBP8NL, TK1, EDC3, RANBP2, ZC3H7B, PDE12, TNFAIP3, BARD1, NUMA1, ZNF471, HPRT1, SLC38A3, CEACAM16, COBLL1, SYT7, FAAH2, STK11, GADD45A, SEPTIN9, MECOM, SLC6A6, ERRFI1, GOLIM4, ST3GAL6, TEX36, U2SURP, MAFA, TBK1, TSPAN14, PHACTR2, CDK8, PPP4R4, TMEM61, TSC22D1, BAHCC1, TRPM3, VEGFA, TMEM134, VCF2, BAALC, NHS, WNT5A, PET117, RHOBTB3, OSBPL3, MAP3K3, KLC1, MPHOSPH10, FGFR2, PRKCE, GFER, KCNIP1, WNT5B, HMGA1, M6PR, SSBP3, TNIK, SMURF1, EIPR1, TSHZ1, ADAM8, TMEM184A, NQO1, ZNF486, VPS53, ASB4, ENY2, HMGN5, CRIP2, LRP11, ENTREP2, LRCOL1, STAT1, KSR1, PDE9A, PTP4A3, HSD17B8, GALNT2, ADAM10, MOB1B, ZNF12, DHRS2, RHBG, N4BP3, CA12, PRKAR2A, IZUMO2, KIF16B, ZC3H12A, RHOU, CLPB, EVI5, RAP1A, PLXNB2, FAM174B, IL15RA, MTR, MSI2, GPR19, GATA3, SNX4, NIBAN2, SIM1, NBEA, CDH3, ANKRD53, GLTP, TG, FABP3, CTPS1, SNX18, POLR3B, SEMA4D, GALNT10, ZNF226, S100A10, ABCA7, ADAMTS1, APBB2, ALDH1A3, DNAL1, MTA3, SLC4A9, RPL39, PBX1, ARB2A, ACACB, OXCT1, PPARGC1A, VSIG10, ZNF383, BCR, ITGB3, MRPL42, MACROH2A2, SSBP4, NT5M, KCNK1, AHNAK2, RBMS1, DLGAP2, SMPDL3A, SCUBE1, ACADM, NIN, SKIC8, IRS1, PLBD1, DCAF6, RNF152, REEP1, ARHGAP27, ATP8A1, ARID3A, ADCY5, ZIC2, MMP14, CD59, PPARD, ADIRF, FOXJ1, CBX1, BCAR3, HYLS1, GAS6, GPR146, WIPI2, MMD, PAFAH1B2, CDC42BPA, OSBPL1A, FGF9, SBF2, FADD, CEBPB, TMEM217, RAB23, ACOT1, VTA1, NAB1, NKX3-1, LGR4, RXRA, PDZK1, ATP6V0D2, WLS, ALDH5A1, SF3B2, AGRN, SDAD1, RAVER2, PHYH, PLEKHG3, IQGAP2, AQP3, JADE1, NGFR, DHRS11, TMEM17, SUCLG1, REPIN1, ZNF26, MICALL2, TFEB, MFSD1, ZFP57, FMNL2, GOLGA2, ITPR1, NIPAL1, ARL3, B3GALT4, THSD7A, PDE5A, DOCK8, CNBP, MYRF, BKGD, WHR1, FOXO3, SDHAF1, RAB15, GPX1, GATAD2B, GMFB, NUTF2, CFAP410, SIPA1L3, RIPOR3, RICTOR, TMEM50B, CORIN, CACNB3, CELSR3, NLRX1, TMC8, HIPK2, CPQ, NEK5, ST6GALNAC2, VRK2, TRABD2B, THAP4, LEMD3, KLHL3, MCM6, HS6ST1, MTARC1, CHRNB1, ADAMTSL1, CRYBG3, ATP2C1, JARID2, RBPMS2, ACSL1, PRLR, LAMP1, DTNB, CERS4, SND1, BHLHE41, PLCG2, MCOLN3, TFF2, TRIM7, CNOT12, PLEKHF1, GAREM1, PSMD1, ARHGAP18, NRARP, HSD11B1, AHCTF1, MAPKAPK2, TMEM8B, SPHK1, CAB39, HDAC11, FNIP2, SLIT2, FDFT1, TCEA2, BBOX1, ZBTB20, LRRN1, PGR, TMEM201, CD63, CCDC7, PLEKHA7, RBM47, SP100, CNPY3, CLIP4, MCF2L, C7orf57, MAP3K5, HPCAL1, TEX44, NUDT4, ALDH7A1, MED26, GCHFR, HS1BP3, TUBA1C, OGDH, GRAMD2B, TIMM13, RPS23, TBC1D9, NFIA, RBBP6, LURAP1L, DNAJC5, UBE2H, PPDPF, ODAD2, SETBP1, ZNF783, MINK1, GNPTAB, EFEMP2, RASAL3, CDADC1, CDKN2C, OTUD1, GULP1, GALM, TYW2, DCDC2, KIAA1671, CFAP100, OTUD7B, RNF32, THUMPD1, LAMA3, TMOD3, RARA, UNC13D, UCHL1, PEF1, RORA, FOXJ2, RASSF4, IQCE, RHBDF1, SLC25A33, LARP1, HGSNAT, HSPA4L, RNF216, SDHD, HNF1A, LIAT1, EDF1, COL6A1, RUNX1, ANGPTL4, ADAMTS9, CERK, C2orf81, ZYX, OSGIN1, EHMT1, ZMIZ1, SCAMP1, PGPEP1, MAK16, HAVCR1, AVPR1A, DYNLRB1, NXPH2, PRDM4, ALK, HECTD1, CHL1, TEAD3, TSPAN1, HMOX1, GTF2E2, NINJ2, VAMP8, ITGA6, BCL2L1, CCDC50, ST6GAL1, COL1A1, AGPAT3, ARHGEF7, NEURL1, ABCG1, SLC16A1, DCLK2, SLC25A12, RERE, BMPR1B, ZNF532, ABTB3, IFIT3, SPIRE2, RGS3, BRD4, SAC3D1, ATP4B, ABCC3, TMEM174, PANK1, ZNRF3, PIK3AP1, SEC61B, TMEM91, PDGFB, EIF6, MLPH, INKA2, GPD1L, IFNAR2, ALPK3, ST3GAL1, TBC1D22A, GRB14, SNX29, RANBP3, RAP1GAP2, TTC39B, ZFP3, FXN, ARL6, RTN4IP1, CCDC142, BTBD6, PRKAB2, MB, S100A2, TTLL6, CNR2, PSD4, OXR1, DENND3, HDAC10, ANGPTL1, NUPR2, CCDC80, HAUS1, MUC20, JPH1, TBC1D24, ASAP2, PTPN9, EIF2AK2, MMP25, TRHDE, C1GALT1, NMNAT3, ADGRV1, RNF130, H3-3B, DSP, PGP, CCDC57, LPAR1, ATP6V0E1, DLGAP1, ANKRD29, GADD45B, CLMN, GGN, KLHL26, IRF2BPL, SMC2, GNG12, CAAP1, DNASE1, OSBPL5, NDUFAF6, TLE6, MED9, KRR1, MTPN, ARHGAP28, FGF13, MRPS23, ERCC5, ERI1, CPB2, SLC60A1, NTRK1, CYFIP2, TBC1D9B, KLK15, RHPN2, PRKCA, ADD1, ANXA6, STK24, BTBD2, PTPRG, SPP1, ZFYVE16, FBXO27, PIGA, CNIH3, RACGAP1, STMN1, TNPO3, MPG, SLC1A2, DDX39A, CTTN, SLC16A5, ACOT6, KCNJ6, SPPL3, ECHDC2, PARP8, PDZD2, LNX1, ZNF750, SLC18B1, MTMR11, PCSK7, FGD2, NOPCHAP1, CCNA2, ATF5, NDUFA13, TENT5B, HDAC5, GZMM, NPR3, FANK1, ZNF22, PML, MPND, PPP1R9A, NEBL, SDC3, JDP2, TMEM168, RGP1, ZNF710, RBM20, LMTK3, CHST3, MYH14, LRIG2, MRPS6, SPTBN2, ZNF256, WDR17, RAD51AP1, ZW10, VAT1L, RTN4RL1, TPI1, SLC7A6OS, RUSF1, TBC1D1, ST6GALNAC6, ABLIM2, ETV3, ABHD3, TCEANC2
